Paper: PMC7567013
Gene lists read by software from the paper's tables and supplementary files (Rummagene). Names were converted to human gene symbols, whatever the organism studied; row order is not kept.

Column: fgene-11-540186.nxml--Unnamed_1
Caption: CNVs were frequently observed in 370 HCC samples with CNV data. As shown in **Table 1**  The CNV patterns of m6A regulatory genes in HCC samples (n = 370)METTL3METTL14METTL16WTAPKIAA1429ZC3H13RBM15ALKBH5FTOYTHDF1YTHDF2YTHDF3YTHDC1YTHDC2IGF2BP1IGF2BP2IGF2BP3HNRNPA2B1HNRNPCTP53
Genes (20): ALKBH5, FTO, HNRNPA2B1, HNRNPC, IGF2BP1, IGF2BP2, IGF2BP3, METTL14, METTL16, METTL3, RBM15, TP53, VIRMA, WTAP, YTHDC1, YTHDC2, YTHDF1, YTHDF2, YTHDF3, ZC3H13
